Paper: PMC11684998
Gene lists read by software from the paper's tables and supplementary files (Rummagene). Names were converted to human gene symbols, whatever the organism studied; row order is not kept.

Column: ART-77-67-s004.docx-0-Protein_name; ART-77-67-s004.docx-0-Gene_name; ART-77-67-s003.pdf-0-Unnamed_1; ART-77-67-s003.pdf-0-Unnamed_2
Genes (17): CRCP, POLR1C, POLR1D, POLR2E, POLR2F, POLR2H, POLR2K, POLR2L, POLR3A, POLR3B, POLR3C, POLR3D, POLR3E, POLR3F, POLR3G, POLR3H, POLR3K
